Paper: PMC2117022
Gene lists read by software from the paper's tables and supplementary files (Rummagene). Names were converted to human gene symbols, whatever the organism studied; row order is not kept.

Column: 1471-2164-8-338.nxml--GPCR_alias
Caption: to be GPCRs, here called "Other GPCRs" or just "Others", are shown in Table **2**  "Other GPCRs"PAQR5PAQR7PAQR8GPR143 (OA1)GPR149 (IEDA)Gpr181pGPR157GPR107GPR108GPR137 (C11ORF4)GPR137B (TM7SF1)GPR137C (TM7SF1L2)TM7SF3TM7SF4 (FIND, DC-STAMP)GPR175GPR177GPR178TMEM185ATmem185bGPR172A (PERVAR1)GPR172B (PERVAR2)
Genes (11): GPR108, PAQR7, TMEM181, PAQR8, GPR157, PAQR5, TM7SF3, WLS, TPRA1, GPR107, TMEM185A
